Gene lists read by software from the paper's tables and supplementary files (Rummagene). Names were converted to human gene symbols, whatever the organism studied; row order is not kept.

Genes (453): ABAT ABHD10 ACADL ACKR3 ACRV1 ADAT1 ADH5 AGR3 AK9 ARK2C ARMC2 ASB5 ASCL1 ASRGL1 ATAT1 ATG4C BCAN BEND5 BMPER BZW1 C17orf58 C22orf23 C3orf62 C4orf33 C6orf118 CA3 CABYR CADM2 CASK CBX5 CCDC121 CCDC138 CCDC167 CCDC81 CCL27 CCNE2 CCT6B CCZ1B CDC23 CDC7 CDCA7 CDK8 CDO1 CENPH CENPK CENPU CENPV CEP135 CEP162 CEP41 CEP44 CFAP100 CFAP20 CFAP206 CFAP92 CHD7 CHEK1 CHIC2 CKAP2 CNOT9 CNTNAP5 COL20A1 COL9A1 COL9A2 COP1 CPSF3 CRB1 CRISPLD1 CRMP1 CRY1 CRYGD CSGALNACT1 CXXC4 DACT2 DBF4 DCDC1 DCX DDIAS DDX18 DENND1B DEPDC1B DGKB DGKI DHX40 DLEC1 DLL1 DLL3 DNAAF4 DNAH11 DNAH7 DNAI2 DNAI4 DNAI7 DNER DNMT3A DPH6 DRC2 DRC7 DSCC1 DSEL DTL DUS4L DUSP12 DUSP19 DYNLT5 E2F5 ECT2 EFHB EHHADH EIF2AK1 ELAVL4 ENOPH1 ERP27 ESCO2 EXOC1 EXTL2 EZH2 FANCI FBXO15 FBXO5 FGFBP2 FREM1 GAB1 GALNT3 GBX2 GCSH GDF9 GDPD1 GINS2 GINS3 GLCCI1 GNG2 GNG4 GPR17 GPR19 GPR85 GPSM2 GRAMD2A GRB14 GSPT2 GSTA4 GSX2 GYG2 H2AZ2 HAND2 HAT1 HDC HES5 HESX1 HFM1 HK2 HOXA10 HOXA13 HOXA2 HOXA5 HOXA7 HOXA9 HOXC9 HOXD10 HOXD11 HOXD13 HOXD3 HOXD9 HPF1 HSDL1 HYDIN ICA1 IDH1 IFT81 IGSF5 ILF2 IMPACT INAVA ING3 INTS6L IQCH IRAK1BP1 JPT1 KCND2 KDM1B KDM4D KIAA1549 KIAA1958 KIF15 KIF18A KIF9 KLHL23 KLHL7 KLRC3 KLRG1 LAPTM4B LCA5L LEPROTL1 LIPT1 LMO1 LNX1 LPAR4 LRGUK LRP2BP LRRC34 LRRC51 LRRN1 MACIR MAD2L1 MAGED1 MAGEF1 MAGI2 MAK MAK16 MAP2 MAP3K1 MAP3K19 MARCKS MARCKSL1 MATCAP2 MATN4 MED17 MEGF10 MEGF11 METAP1D METTL9 MEX3A MEX3B MIS12 MLF1 MLH1 MMS22L MND1 MNS1 MOB3B MORN3 MTNAP1 MYT1 NAT2 NCALD NEB NEK2 NEK4 NKAIN4 NKX2-2 NSUN7 NUDT1 NUDT12 NUP42 NXPH1 NXT2 OARD1 ODC1 OIP5 OMG OPCML ORC6 PABIR3 PACC1 PAFAH1B3 PARP11 PARP8 PASK PBK PBRM1 PDE10A PDGFRA PGBD1 PHF14 PIGM PIH1D2 PLA2G4A PLAAT1 PLD5 PLGRKT PLK4 POLG POLG2 POLR1B PPIL1 PPIL6 PPM1E PPP2R2A PRIMPOL PRMT6 PROM1 PRPF38A PRPSAP2 PSAT1 PTPRO PTPRZ1 QKI RAB3C RAD51 RAD51AP1 RAD9B RALYL RASL11B REEP1 REV3L RFC3 RFC4 RFX3 RFXAP RIMKLA RIT2 RLBP1 RNF138 RNFT2 ROPN1L RPA3 RPGRIP1L RSBN1L RSPH4A RTKN2 S100B SALL3 SAP30 SCFD2 SCN1A SCN3A SCN9A SCRN3 SCUBE2 SCYL3 SEMA5B SENP7 SENP8 SEPSECS SEPTIN7 SFT2D3 SGO2 SHD SIKE1 SIM2 SLC16A14 SLC47A2 SLITRK2 SMARCE1 SMC2 SNCAIP SNRPC SOX11 SOX4 SOX5 SOX6 SPA17 SPAG1 SPAG8 SPAST SPATA17 SPATA4 SPATA6L SPDL1 SRBD1 SRP72 SRR SRSF12 STIL SUSD1 TAF1A TAF1B TBC1D32 TBX21 TCAIM TET2 THAP10 THAP9 THSD7A TIA1 TIGD4 TIGD7 TKTL1 TMEM14B TMEM163 TMEM182 TMEM255A TMEM67 TMPRSS5 TOP2A TOP2B TOX3 TRA2B TRAIP TRIM36 TRMT5 TSPAN13 TTC21B TTC29 TYMS UBXN2A UTP6 VIPR2 WDCP WDR17 WDR77 WFDC2 XPO5 YAE1 ZBED8L ZBTB26 ZBTB33 ZBTB5 ZCCHC12 ZFAND4 ZFP1 ZFP37 ZKSCAN7 ZMYM4 ZNF10 ZNF107 ZNF117 ZNF138 ZNF140 ZNF165 ZNF184 ZNF19 ZNF20 ZNF207 ZNF232 ZNF235 ZNF253 ZNF273 ZNF3 ZNF300 ZNF311 ZNF396 ZNF43 ZNF443 ZNF492 ZNF510 ZNF512 ZNF519 ZNF547 ZNF571 ZNF572 ZNF595 ZNF596 ZNF606 ZNF620 ZNF649 ZNF670 ZNF675 ZNF678 ZNF680 ZNF681 ZNF682 ZNF709 ZNF711 ZNF789 ZNF799 ZNF85 ZNF92 ZNF99 ZSCAN16 ZSCAN31 ZSWIM5 ZZZ3
Column: oncotarget-06-6267-s002.xlsx-140527_cd44Cutoff_txt-CD133-M
Caption: length with each cell surface marker mRNA was used to build a coexpression module (**Table S1**)

Genes (583): ABCA1 ABCC3 ACP3 ACTN1 ADAM12 ADAM8 ADAM9 ADAMTSL4 ADM AGA AGTRAP AJUBA ALDH3B1 ALOX5 ALOX5AP ALPK1 ANG ANGPTL4 ANO6 ANXA1 ANXA2 ANXA4 ANXA5 APH1B APOBEC3C APOBEC3F APOBEC3G APOBR ARHGAP18 ARHGAP30 ARL11 ARPC1B ARRDC3 ARSJ ATF3 ATF6 ATP6V0E1 B2M BACE2 BATF BCL2A1 BCL3 BDKRB2 BHLHE40 BIRC3 BLVRB BRI3 C1RL C1S C1orf162 C2 C3 C5AR1 CA12 CA13 CA9 CACNA2D4 CALHM2 CALR CALU CAPG CASP1 CASP4 CASP5 CAST CATSPER1 CAV1 CAVIN1 CCL2 CCL20 CCL26 CCL7 CCN1 CCR1 CCR2 CCR5 CCR7 CD109 CD14 CD276 CD300A CD33 CD44 CD63 CD68 CD72 CDCP1 CDKN1A CEBPB CEBPD CEBPE CFB CFI CFLAR CHI3L1 CHI3L2 CHRNA9 CHSY1 CIB1 CLCF1 CLDN23 CLEC2B CLEC5A CLIC1 CLIC4 CLPB CNN3 COL6A1 COL8A1 COL8A2 COP1 COPZ2 COXFA4L3 CP CPVL CREB3L2 CSF1 CSNK1D CSTA CSTB CTBS CTNNA1 CTSB CTSC CTSD CTSL CTSS CXCL2 CXCL3 CXCL8 CXCR4 CXorf38 CYBB CYSTM1 CYTH4 CYTIP DAB2 DCBLD2 DEF6 DENND2D DEPP1 DERL1 DERL2 DNAJB1 DNASE2 DOK1 DOK3 DPY19L1 DPYD DRAM1 DSE DTX3L DUSP1 DYRK3 ECM2 EEA1 EFEMP1 EFEMP2 EHD2 EIF1 ELF4 ELK3 ELMOD2 EMILIN1 EMP1 EMP3 ERO1A EVA1C F11R F13A1 FAH FAM114A1 FAM86B1 FAS FBLN5 FBP1 FBXO32 FCER1G FCGBP FCGR2A FCGR2B FCGRT FERMT3 FES FLNA FLNC FN1 FNDC3B FOSL1 FOSL2 FPR3 FSTL1 FTL FTMT FUCA2 FZD7 GADD45A GADD45B GALK1 GALM GALNT2 GALNT5 GBE1 GBP1 GBP2 GBP5 GCLM GCNT1 GDF15 GEM GFPT2 GGCX GLB1 GLIS3 GLMP GLRX GNG12 GNS GPR132 GPR84 GPRC5A GYS1 HAVCR2 HEXA HEXB HFE HILPDA HMOX1 HPS3 HRH1 HSPA5 HSPA6 HSPB1 IBSP ICAM1 IFI30 IFITM2 IFITM3 IFT56 IGDCC4 IGFBP7 IKBIP IL10RA IL13RA1 IL15 IL15RA IL1R1 IL1R2 IL1RN IL2RA IL4I1 IL4R IL6 IL6R IL7R INKA1 IQGAP1 IRF1 ISG20 ITGA3 ITGA5 ITGB2 ITGB3 ITGB4 ITPKC ITPRIP JUNB KDELR2 KIAA0040 KLF6 LAIR1 LAMP2 LAPTM4A LAPTM5 LATS2 LCP1 LDHA LGALS1 LGALS3 LGALS3BP LHFPL2 LIF LILRB2 LILRB3 LIMS1 LITAF LMAN1 LMNA LOX LOXL2 LPP LPXN LRP10 LRRC25 LRRFIP1 LSP1 LTF LY96 MAFB MAFF MAN1C1 MANBA MAP3K20 MAP3K6 MAPKAPK2 MCEMP1 MCFD2 MCL1 MCUB METRNL MFSD1 MGAT1 MMAA MMP14 MMP19 MMP7 MNMIP1 MR1 MREG MS4A4A MS4A6A MSN MSR1 MTMR11 MUC1 MVP MYBPH MYL9 MYOF NAGA NAMPT NCF2 NEXN NFKB1 NFKBIA NFKBIZ NFYA NIBAN1 NLN NMI NNMT NOD1 NOD2 NPC2 NRP1 NRP2 NUAK2 NUPR1 OGFRL1 ORMDL2 OSBPL3 OSMR P2RY6 P3H2 P4HA1 P4HA2 PABIR2 PALLD PARP4 PARP9 PCSK5 PDIA4 PDK3 PDPN PFKFB3 PGK1 PGPEP1 PI3 PKM PLAAT4 PLAU PLAUR PLEK2 PLIN2 PLIN3 PLK3 PLOD2 PLP2 PLSCR1 PLTP PMP22 POGLUT3 POLD4 PPIC PPP1R18 PPP1R3B PRDX6 PRKAA1 PROS1 PRSS23 PRXL2C PTPN22 PTX3 PYCARD PYGL RAB13 RAB20 RAB27A RAB32 RAB42 RAB43 RAC2 RBMS1 RCAN1 RCN1 RDH10 RELB RETN REXO2 RFTN1 RGS2 RHOC RHOH RIN3 RNASE2 RNASE3 RNASE4 RNF135 RRAS RUNX1 S100A10 S100A11 S100A3 S100A4 S100A6 S100A8 S100A9 SAA1 SAA2 SAMD4A SASH3 SAT1 SDC4 SDCBP SDE2 SERPINA3 SERPINB1 SERPINB8 SERPINE1 SERPING1 SERPINH1 SERTAD1 SFT2D2 SGMS2 SH3GLB1 SHC1 SIGLEC7 SIGLEC9 SLC10A3 SLC11A1 SLC15A4 SLC16A10 SLC16A3 SLC2A1 SLC30A7 SLC35D1 SLC35D2 SLC35F5 SLC38A6 SLC39A14 SLC39A8 SLC47A2 SLC7A7 SLC8B1 SLPI SMIM3 SOAT1 SOCS3 SOD2 SP1 SP140 SPAG4 SPARC SPG21 SPINK1 SPOCD1 SPP1 SPPL2A SPSB1 SQOR SQSTM1 SRD5A1 SRGN SRPX2 SSR3 ST14 ST8SIA4 STAT3 STBD1 STC1 STEAP3 STK3 STT3A SUMF1 SUSD6 SYPL1 SYTL3 TAGLN TAGLN2 TCAF2 TCIM TCIRG1 TEX28 TGFB1 TGFBI TGFBR2 TGIF1 THBD THBS1 THEMIS2 TIMP1 TIMP2 TIPARP TLR1 TLR2 TLR6 TMBIM1 TMBIM6 TMCO4 TMED10 TMEM123 TMEM150A TMEM248 TMEM37 TMEM43 TNC TNFAIP2 TNFAIP3 TNFAIP8 TNFRSF10B TNFRSF12A TNFRSF1A TNFRSF1B TNS1 TPM4 TPP1 TPST1 TRADD TRAM1 TREM1 TREML2 TRIM14 TRIM21 TRIM47 TRIM56 TRIM6 TRIP10 TRIP6 TSLP TSPO TTC39A TTC39B TUT7 TWSG1 TXNDC15 UBD UBE2H UGCG UPP1 VAMP5 VAMP8 VASN VASP VAT1 VCAM1 VDR VEGFA VENTX VIM VKORC1 VMO1 VWA5A WIPF1 WTAP WWTR1 XBP1 YAP1 YBX3 ZC3H12A ZC3HAV1 ZFP36 ZFP36L1 ZFP36L2
Column: oncotarget-06-6267-s002.xlsx-140527_cd44Cutoff_txt-CD44-M
Caption: length with each cell surface marker mRNA was used to build a coexpression module (**Table S1**)

Genes (600): A2M ABCC1 ABCC3 ACP2 ACP3 ACP5 ACTB ACTG1 ACTN1 ACTN3 ADAM10 ADAM12 ADAMTS1 ADGRA2 AEBP1 AKT1 ALDH16A1 ALPK1 ANPEP ANTXR2 ANXA2 AP1B1 AP3B1 APLP2 APOBEC3C APOBEC3F APOBR ARAF ARAP1 ARHGAP30 ARHGAP4 ARHGAP45 ARHGDIB ARHGEF1 ARHGEF5 ARL4C ARPC1B ARPC2 ARSB ASL ATF6 BACE2 BATF BCKDK BCL3 BIN2 BMP1 BNC2 BST2 BTK C2 C3 CAP1 CAPG CAPN1 CAPZB CARD6 CASP4 CASP5 CAVIN1 CAVIN3 CCDC102A CCDC8 CCM2 CCR2 CD151 CD248 CD276 CD37 CD40 CD53 CD68 CD74 CDC37 CDCP1 CDK12 CEMIP2 CERS2 CFI CHST14 CHSY1 CKAP4 CLDN23 CLIC1 CLP1 CMTM3 CMTM6 CMTM7 COL14A1 COL15A1 COL18A1 COL1A1 COL1A2 COL4A1 COL4A2 COL5A1 COL5A2 COL6A1 COL6A2 COL6A3 COLGALT1 CORO1A CORO1B CP CPD CPQ CPVL CREG1 CSNK1D CTHRC1 CTSA CTSB CTSC CTSD CTSL CTSS CTSZ CUL7 CXCR4 CYB561A3 CYBB CYBC1 CYP27A1 CYTH4 DAB2 DAP DAP3 DAPK3 DBNL DCPS DCTD DDOST DDR2 DEF6 DENND2D DIAPH1 DNASE2 DNM2 DOCK2 DOK1 DOK3 DPAGT1 DPP3 DPP4 DSE DTX2 DTX3L DUS1L ECE1 EFEMP2 EGLN2 EHBP1L1 EIF4G1 ELF4 ELL ELOA EMILIN1 EML3 EMP3 ENG EPHB4 ESM1 ETS1 EVC2 F11R FADD FAH FAM114A1 FAM20A FAM43A FBLIM1 FBN1 FCGRT FERMT3 FES FGD5 FHL3 FHOD1 FILIP1L FKBP15 FKBP9 FLI1 FLII FLNA FLNC FMNL1 FN1 FNDC3B FOSL2 FPR3 FSTL1 FTL FUCA1 FUCA2 FURIN FUT4 FXYD5 GAL3ST4 GALM GALNT2 GALNT5 GANAB GCNT1 GM2A GMPPA GMPPB GNAI2 GNL1 GPAT4 GPNMB GRN GSN GXYLT2 H2AJ HAPLN3 HCFC1 HCLS1 HDAC7 HEG1 HEXB HGSNAT HIC1 HLCS HLX HSP90B1 HSPA4 HSPA5 HTRA3 ICAM1 IER3 IFI30 IFITM2 IFNAR1 IFNGR2 IGF2R IGFBP2 IGFBP4 IKBKE IKZF1 IL10RB IL13RA1 IL16 IL17RA IL2RB IL4I1 IL4R IMPDH1 INPPL1 ITGA4 ITGA5 ITGAL ITGB1 ITGB2 ITGB3 ITGB5 JHY JUNB KCNK6 KCNQ1 KCTD11 KDELR2 KDM2A KHNYN LAMB1 LAMC1 LAMP1 LAPTM5 LCP1 LCP2 LDHA LHFPL2 LIMK2 LMAN2 LMNA LNPEP LOX LOXL1 LOXL2 LOXL3 LOXL4 LPCAT3 LRRFIP1 LSP1 LTBP2 LTBR LUM LYN LYPLA2 LYZ MAFB MALL MAN1A1 MAN1C1 MAN2A1 MAN2B1 MANF MAP2K3 MAP3K11 MAP3K20 MAP3K6 MAP4 MAPK13 MAPKAPK2 MARVELD1 MCL1 MELTF MFAP2 MFSD1 MFSD12 MGAT1 MGAT4B MICALL1 MILR1 MKNK1 MLKL MMP11 MMP14 MMP2 MOB3C MOV10 MRC2 MRM2 MSN MTMR14 MVP MXRA5 MXRA8 MYD88 MYH9 MYL9 MYO1E MYO1F NABP1 NADK NAGA NAGK NAMPT NCF4 NCKAP1L NCLN NECAP2 NECTIN2 NFATC3 NFE2L1 NFE2L3 NFKBIZ NFYA NIBAN1 NID2 NNMT NOD1 NPLOC4 NR2F6 NRP1 NRP2 NTRK1 NUP98 OAF OAS3 OLFML3 OTULIN P2RX4 P2RY6 P3H1 P3H4 P4HA2 P4HB PABPC4 PANX1 PARVB PARVG PCBP1 PCNX1 PCOLCE PCSK7 PDIA3 PDIA4 PDIA5 PDIA6 PDPN PFN1 PHLDB2 PICALM PICK1 PIEZO1 PIGS PIGT PIGW PIK3CD PIWIL4 PLAU PLAUR PLD2 PLEKHA4 PLEKHG2 PLIN2 PLIN3 PLOD1 PLOD3 PLSCR3 PLXNB2 PLXND1 PML PODNL1 PODXL POGLUT3 PPARG PPIB PPP1CA PRKCD PRKD2 PROCR PRSS23 PSD4 PSME4 PTAFR PTBP1 PTGER4 PTGIR PTPN6 PTPN7 PTX3 PVR PWP2 PXDN PYGL QNG1 RAB13 RAB27A RAB42 RAB43 RAB8A RAC2 RAI14 RASSF5 RBMS1 RCN1 RCN3 REEP4 RELB RETREG3 RFT1 RGS19 RGS3 RHOD RHOG RIC8A RIN3 RIPK1 RIPOR3 RNASET2 RNF135 RNF166 RNF213 RNH1 RNPEP ROR2 RPS6KA1 RRAS RUNX1 S100A11 SAMSN1 SASH3 SDC1 SDF4 SEMA3F SEMA4C SEPTIN6 SERPINB1 SERPINF1 SERPING1 SERPINH1 SH2B3 SH2D4A SH3GLB1 SH3TC1 SHC1 SHCBP1 SHISA5 SHKBP1 SIGLEC7 SIL1 SIPA1 SLC10A3 SLC12A7 SLC15A3 SLC16A3 SLC25A24 SLC29A1 SLC2A9 SLC39A1 SLC43A3 SLC5A6 SLC75A1 SMARCD2 SMPD1 SNX9 SOAT1 SOWAHC SP100 SPHK1 SPI1 SPINT1 SPON2 SQOR SRPRA SRPX2 SSRP1 ST14 ST3GAL1 STAT3 STAT5A STBD1 STEAP3 STIMATE STING1 STK10 STK38 STT3A STXBP2 SUMF1 SYNGR2 TAGLN2 TAX1BP3 TBC1D1 TBC1D2B TCHP TCIRG1 TEAD4 TES TGFB1 TGFB1I1 TGFBI TGFBR2 TGM2 THBD THBS1 THEMIS2 TIMP1 TLN1 TMBIM1 TMED9 TMEM106A TMEM109 TMEM138 TMEM185B TMEM248 TMEM44 TMEM87B TMOD3 TNC TNFAIP2 TNFRSF14 TNFRSF1A TNFRSF1B TOR4A TPM2 TPM4 TRADD TRANK1 TRIM14 TRIM27 TRIM38 TRIM56 TRIOBP TRIP11 TRIP12 TRPV2 TRPV4 TSPAN4 TSPAN9 TTYH3 TUBA1C TUBB6 TWF2 TXLNA TXNDC5 UACA UCP2 UGGT1 UNC45A UNC93B1 VANGL1 VASN VAV1 VCP VDR VIM WASF2 WDR1 WIPF1 WWTR1 ZC3HAV1 ZDHHC12 ZDHHC18 ZDHHC5 ZGPAT ZNF217 ZNFX1 ZYX
Column: oncotarget-06-6267-s002.xlsx-140527_cd44Cutoff_txt-CD15-M
Caption: length with each cell surface marker mRNA was used to build a coexpression module (**Table S1**)

Genes (632): ABHD12B ABI3 ACADSB ACOT11 ACSL5 ACSL6 ACVR1C ACY3 ADAM28 ADAP2 ADD3 ADI1 ADIRF ADRB2 AIF1 AIFM3 AK5 ALDH1A1 ALDH2 ALDH9A1 ALG13 ALOX5 ALPK1 AMIGO2 AMOT AMPD3 ANGPT1 ANKRD29 ANKRD35 ANXA11 ANXA13 ANXA3 ANXA4 ANXA7 AOAH APBB1IP APOBEC3H APOC1 APOC4 APOE ARHGAP15 ARHGAP24 ARHGAP45 ARHGAP9 ARL11 ARRDC2 ASPA ATF7IP2 ATP5MG ATP6V1H ATP8B4 AUH AXL B3GALT4 B3GNT2 BCAR3 BCO2 BDH2 BEST1 BHLHE41 BHMT2 BIN1 BIN2 BLNK BLOC1S2 BMP2K BORCS7 BTK C1orf54 C3AR1 C8orf34 CA4 CA5B CABCOCO1 CACNA2D3 CALCOCO2 CALHM6 CAMK2G CAPN3 CARD6 CARD9 CASP10 CBX7 CCDC190 CCDC28A CCDC68 CCNDBP1 CD2 CD244 CD27 CD302 CD33 CD37 CD38 CD53 CD59 CD69 CD74 CD84 CD86 CDC42SE2 CDH23 CDH26 CDKL2 CDKL5 CDNF CDO1 CDS1 CEBPA CEP126 CFD CHCHD7 CHN1 CHN2 CHPT1 CHST1 CITED4 CLEC4A CLEC7A CLEC9A CLIC5 CLU CLUL1 COL8A2 COPZ2 CPEB1 CPEB3 CPNE6 CREBL2 CREG1 CRHBP CRYM CSF3R CSRP1 CTSH CTSS CTSZ CX3CR1 CYB561A3 CYB5R1 CYBA CYBB CYP2J2 CYP7B1 CYSTM1 DAAM2 DAO DAPK2 DAPP1 DEF6 DENND1C DENND3 DEPTOR DHRS3 DHRS9 DIO2 DKK3 DMTN DNAJC21 DOCK8 DPEP2 DRC11 DUSP22 DYNC1I1 DYNLRB2 EAF2 EBI3 ECHDC3 ECHS1 EFHD1 EFHD2 ELOVL7 EMB EMX2 ENPP2 ENPP4 ENPP5 ENTREP1 EPHX2 EPS15 ERMN ETNPPL EVI2A EVI2B EXPH5 F5 F8 FAH FAM167A FAM50B FAM78A FAP FBP1 FBXO2 FGD2 FGD4 FGD6 FGF1 FGF20 FLI1 FLT3 FMO2 FRMPD4 FUCA1 FXYD1 FYB1 GABARAPL1 GABRA2 GABRG1 GASK1B GCA GCLC GDF10 GGTA1 GHR GHRL GIMAP1 GIMAP2 GIMAP4 GIMAP5 GIMAP7 GIMAP8 GJA1 GJB6 GLDN GMFG GNGT2 GPC5 GPR143 GPR37 GPR62 GPX1 GRAMD1B GRIN2C GRK3 GRM1 GRM5 GSDMC GSN GSTM3 GSTM5 HACD4 HAO1 HAVCR2 HCLS1 HCST HEBP1 HENMT1 HEPH HERPUD1 HHAT HHATL HHEX HIGD1A HMGCLL1 HNMT HOGA1 HS3ST4 HSD11B1 HSPB2 HSPB8 HTR2B HTR7 HVCN1 IDNK IFNE IFNGR1 IFNLR1 IGF1 IKZF1 IL10RA IL16 IL18 IL34 INKA1 INPP4B IQSEC2 IRAG1 IRAG2 IRAK3 IRF5 IRF8 ISCU ISM1 ITGA6 ITGAM ITGAX ITM2B ITPR1 JAK2 JAKMIP1 JDP2 KCNJ1 KCNJ3 KCNK1 KCNS1 KCTD12 KCTD8 KIAA0513 KIF6 KIRREL3 KLHDC9 KLHL2 KLHL32 KLHL6 KNDC1 LAIR1 LAT2 LCN12 LDB3 LDHD LDLRAD4 LGALS9 LGI1 LGI4 LHFPL1 LHPP LILRA1 LILRA2 LILRA4 LILRB1 LMBRD1 LMO3 LPAR5 LPCAT2 LPXN LRMDA LST1 LTB LTBP1 LTC4S LY86 LYL1 MAN1A1 MAOA MAP3K5 MAP7 MAT2B MBNL2 MEF2C MEGF10 MERTK MGAT4C MGST1 MGST2 MGST3 MICAL2 MILR1 MKNK1 MPP1 MPP7 MRAP MRO MSRB2 MTUS1 MYBPC1 MYLK MYO1F MYOM1 MYRIP NAAA NAT2 NAV3 NCEH1 NDNF NEBL NINJ2 NLRP3 NME5 NME8 NMRK1 NPC2 NPL NPTN NRG3 NT5DC1 NTSR2 NUDT18 OAT ODAD2 OGDHL OGFRL1 OLR1 OMD OPALIN OSCAR OSTF1 OTOS OTULINL P2RY12 P2RY13 P2RY2 PALMD PAMR1 PAOX PAQR8 PARM1 PARVG PBXIP1 PC PCED1B PCMTD1 PCTP PDCD4 PDE1B PDE6H PEBP4 PEX5L PFKFB2 PHACTR2 PHF11 PHYHD1 PHYHIP PIK3CD PIK3IP1 PIP5K1B PIR PLAAT3 PLAAT4 PLAAT5 PLAGL1 PLCG2 PLCH1 PLCXD3 PLD4 PLEK PLEKHB1 PLPP1 PLXDC2 PNPLA4 PNPO POMC PON3 PPCS PPM1K PPP1R1A PPP2R2C PPP4R4 PRAM1 PRKAG2 PRKCB PRKCH PRNP PROCR PRR15 PRRG1 PTAFR PTER PTPRB PTPRC PYCARD PYDC1 PYGM QDPR RAB37 RAB40B RABGAP1L RANBP3L RAP1GDS1 RASL11A RASSF9 RBKS RBM11 RCBTB2 RCSD1 RDH12 REEP5 RERG RGN RGS10 RGS18 RGS20 RGS4 RHBDF2 RIDA RILP RIN2 RMDN2 RNASET2 RNF141 RNF175 RNLS RPGRIP1 RRM2B RSPH1 RSPO2 RYR2 S100A13 S100Z SAMD12 SAMSN1 SASH3 SCOC SCPEP1 SDC2 SDS SEC14L5 SELENBP1 SELENOP SELL SELPLG SEMA4D SERPINB9 SERPINF1 SERPING1 SERPINI1 SESN1 SETDB2 SFTPD SGK3 SGMS1 SH3BGR SH3BGRL2 SHTN1 SIDT1 SIGLEC8 SIRPA SKAP2 SLA SLC13A3 SLC14A1 SLC15A3 SLC18B1 SLC22A15 SLC22A5 SLC24A4 SLC26A9 SLC29A3 SLC2A12 SLC2A5 SLC30A10 SLC31A2 SLC39A11 SLC39A12 SLC44A3 SLC46A3 SLC60A1 SLC7A11 SLC7A7 SLC7A8 SLCO1A2 SLCO1C1 SLCO2B1 SLCO3A1 SMIM14 SNAI3 SNCA SNCG SNTA1 SORCS2 SORL1 SPEF2 SPINT2 SPMIP6 SQOR SSPN ST6GAL1 ST6GALNAC3 STAT4 STAT6 STEAP2 STOM SULF1 SUSD3 SV2B SYK SYT9 TAFA4 TAGAP TBC1D4 TBXAS1 TDRD9 TESK2 TEX2 TGFBR2 THEMIS2 THNSL2 TIAM1 TIMD4 TIPE2 TK2 TLCD4 TLR1 TLR2 TLR4 TLR5 TLR6 TLR7 TLR8 TM6SF1 TMEM125 TMEM144 TMEM156 TMEM17 TMEM38A TMEM47 TMEM74 TMEM86A TMT1A TNFSF10 TNFSF12 TNFSF13B TNFSF4 TPCN1 TPD52L1 TPK1 TPRG1L TRAF3IP3 TREM2 TRPM2 TRPM6 TSC22D3 TSPAN19 TSPYL5 TTC12 TTC7A UBXN10 ULK2 USP53 VAMP8 VAV1 VILL VSIR VSNL1 WASHC3 WDFY4 WFS1 XK ZFYVE21 ZNF385A ZNF385B ZNF831
Column: oncotarget-06-6267-s002.xlsx-140527_cd44Cutoff_txt-ALDH1A3-M
Caption: length with each cell surface marker mRNA was used to build a coexpression module (**Table S1**)

Genes (489): ABCB1 ABCC9 ABCD2 ABCD3 ABCG2 ABHD17C ABHD3 ACADM ACKR3 ACOT6 ACOX1 ACSL3 ADCYAP1R1 AFG1L AGL AHCYL1 ALDH1A1 ALDH4A1 ALDH7A1 ALDH9A1 ALG13 AMOT ANGPT1 ANKIB1 ANKRD22 ANO6 ANXA4 ANXA5 APC AQP1 AQP4 AR ARAP2 ARFIP1 ARHGAP15 ARHGAP18 ARHGEF6 ARL5A ARSF ASAH1 ATP13A4 ATP6AP2 B3GNT5 BANK1 BATF2 BBOF1 BCAP29 BCKDHB BCO1 BDH2 BHLHE41 BMAL1 BMP2K BMP7 BMPR1B BNIP2 C1GALT1 C1QTNF5 CA2 CA3 CA5B CACHD1 CAMKMT CANX CCDC121 CCDC190 CCDC47 CCDC89 CCNG1 CD164 CD302 CD38 CD58 CD9 CDH4 CDK2AP1 CDO1 CEPT1 CFAP418 CFLAR CHPT1 CHST6 CHURC1 CIMAP3 CKMT2 CLN5 COBLL1 COG5 CPSF2 CPVL CRB2 CRISPLD1 CROT CSRP1 CST3 CTNND1 CTSS CXCL10 CYBRD1 CYFIP1 CYP20A1 CYYR1 DAZAP2 DBT DBX2 DCBLD1 DDIT4L DECR1 DEGS1 DLD DMGDH DNAI4 DOCK7 DPEP1 DRC9 DTNA DTWD2 DUS4L EAF2 ECM2 EDNRB EGFR ELF1 ELOVL2 ELOVL5 ELP4 EMCN ENPEP ENTREP1 EOGT EPCIP EPSTI1 ERBIN ERG ERMAP ESAM EVA1C EYA2 EZR F2R F2RL1 F3 FAM124B FAM135A FAM199X FAM91A1 FAS FBXL3 FBXO22 FBXO36 FERMT2 FEZ2 FGF1 FGF2 FGFR3 FLI1 FLVCR2 FMO4 FPGT FSTL1 FZD4 GALNT3 GALNT4 GAN GAPT GASK1B GATM GBA3 GBP1 GBP3 GBP4 GCA GIMAP2 GIMAP6 GJA1 GLI2 GMPR GNA12 GNA13 GNAI3 GOLM2 GPR137B GPR37L1 GPR65 GRAMD2B GYG2 HADHB HAO1 HAT1 HEPACAM HERC5 HERC6 HES1 HHEX HIF1A HNMT HOGA1 HPR HPS5 HSD17B6 HSDL2 HVCN1 ICAM2 IDH1 IFI44 IFI44L IFIH1 IGDCC4 IL17RB IL33 IMPA1 IMPACT IQCK IRAK4 ITGA6 ITGAV ITGB8 ITPKB ITPRID2 JAK2 KCNJ8 KCNMB1 KCNN3 KCTD12 KITLG KLHDC9 KLHL5 LAMP2 LAMTOR3 LAP3 LATS2 LCP2 LCTL LEF1 LGR6 LHFPL1 LIPG LMBR1 LMBRD1 LPAR6 LRRC17 LRRC34 LRRC8C LXN LYPLA1 MAOA MAOB MAP1LC3C MAP4K3 MARVELD3 MATN2 MATN3 MCC MECOM MEGF10 MEOX2 MESD METAP2 METTL8 MFAP3L MGAT4A MGST2 MRO MRPL19 MSN MTARC2 MTM1 MTUS1 MYBPC1 MYCT1 MYO5C MYO6 NAAA NADK2 NAT2 NBN NDP NEK11 NEURL3 NFE2L2 NHSL1 NIPSNAP3A NLRC3 NMI NOX4 NPL NPNT NR2E1 NSUN7 NTSR2 NUDT12 NXT2 OAS1 OAS2 ODR4 OGFRL1 OLFM4 OSBPL3 OSGIN2 P2RY14 PALLD PALMD PALS1 PAQR8 PARP9 PCNX4 PDSS2 PEPD PEX12 PFKFB2 PGCKA1 PGGT1B PHF11 PHKB PHKG1 PI16 PIGB PIGY PIH1D2 PIK3C2A PLA2G5 PLEKHF2 PLEKHG1 PLPP3 PLPPR4 PLSCR1 PLSCR4 PMP22 PNPLA4 POC1B PON2 PPIC PPP1R1C PPP1R36 PRKCH PRMT3 PTGFRN PTGR2 PTPRC PYGM QPCT RAB10 RAB23 RAB29 RAB31 RAB9A RANBP3L RAP1A RASGRP3 RASL12 RBKS RCBTB2 RDX RETSAT RFX4 RGMA RGN RHPN2 RIGI RNF14 RNF19A RRM2B RTP4 S100A16 SAMD9L SAXO6 SBDS SC5D SCGB1D1 SCGB1D2 SCP2 SCRN3 SCYL2 SDCBP SEMA6D SEPSECS SERPINB6 SFRP4 SGPP1 SH3BGRL SLC15A2 SLC16A4 SLC18B1 SLC24A4 SLC25A18 SLC30A10 SLC35F5 SLC38A3 SLC39A12 SLC40A1 SLC44A3 SLC46A3 SLC49A4 SLC6A11 SLC6A9 SLC7A11 SLFN12 SMAD1 SNTA1 SNTB1 SNX13 SNX3 SOAT1 SOCS6 SP100 SP110 SPAG1 SPCS2 SPPL2A SPRED1 SSPN STAM2 STAT1 STON2 STXBP3 SWAP70 SYPL1 TAGAP TANK TBC1D4 TC2N TCEA1 TFCP2L1 TFRC TGFB2 TIGAR TIGD4 TJP1 TLK1 TLR3 TLR5 TLR7 TM4SF18 TMED7 TMEM135 TMEM154 TMEM156 TMEM167B TMEM217 TMEM230 TMEM64 TMEM67 TMEM9B TMT1A TMTC2 TNFRSF10C TNFSF10 TNFSF13B TOR1AIP1 TOR1AIP2 TRAF3IP2 TRAF3IP3 TRAM1 TRIM22 TRIM5 TRIM6 TRIP4 TSPAN6 TWF1 TWSG1 UEVLD USP45 USP8 VCAM1 WASHC4 WNT7A XAF1 XPR1 ZC2HC1C ZFAND6 ZFYVE21 ZHX1 ZMPSTE24 ZMYM6 ZMYND12 ZNF181 ZNF217 ZNF226 ZNF521 ZNF578 ZNF600 ZNF641 ZNF665 ZNF701 ZNF772 ZNF813 ZNF816 ZNFX1 ZSCAN31
Column: oncotarget-06-6267-s002.xlsx-140527_cd44Cutoff_txt-ITGA6-M
Caption: length with each cell surface marker mRNA was used to build a coexpression module (**Table S1**)

Genes (599): A1CF ABCC2 ABCG5 ACOT7 ACSM2B ACSM3 ACTL8 ADAMTSL5 AFP AGMAT AGR2 AHSG AJAP1 ALB ALG12 ALOXE3 ALPP ALX1 AMBP AMHR2 ANKLE1 ANO9 ANXA8L1 ANXA9 AP1G2 AP1M2 APOA1 APOA2 APOA4 APOA5 APOBEC2 APOC3 APOH AQP10 AQP3 ARHGEF16 ARHGEF19 ARHGEF39 ARID3A ART4 ASIC3 ATP2A1 ATP2A3 ATP4A ATP6V0A4 B3GNT3 B3GNT4 BAAT BAIAP2L1 BCL11B BCL9L BDKRB1 BEND4 BLK BMP4 BPIFB2 BPIFC BSND BSPRY C10orf95 C22orf15 C4BPB C8A C8B CACNA1H CACNA1I CACNA2D2 CALHM3 CALML3 CALML5 CAMSAP3 CAPN13 CAPN6 CARD18 CCBE1 CCDC120 CCDC183 CCL16 CCN5 CCNF CD1A CD1B CD1E CD3E CD55 CD8B CDC25A CDH16 CDHR2 CDSN CEACAM1 CEACAM5 CELA2A CELA2B CEP85 CES1 CGA CHMP1B CHP2 CHST13 CKMT1A CLCA2 CLDN14 CLDN15 CLDN4 CLDN6 CLSTN3 CNNM1 COLEC10 CORO2A COX6B2 CPB2 CPN1 CPNE7 CR1L CR2 CRABP1 CRB3 CREB3L3 CRIPTO CRYBG2 CTCFL CTSE CTSG CYP24A1 CYP26B1 CYP2F1 CYP2S1 DCT DCTN1 DDC DDX11 DERL3 DGAT2 DHRS2 DLG3 DLK2 DLX3 DMC1 DNAH8 DNAL4 DNHD1 DNMT3L DNTT DOK4 DQX1 DUSP2 DUSP7 DUSP9 E2F1 EFNA3 ELFN2 ELOVL3 EPCAM EPHA1 EPHB6 EPS8L1 ERBB3 ESPN ESRP2 ESX1 EXOC3L4 F10 F11 F2 F7 FAM9B FGA FGB FGD1 FGF19 FGFR4 FGG FOXA1 FOXA2 FOXP4 FOXRED2 FTCD FTSJ1 FXYD2 FXYD4 G6PC1 G6PD GABRG3 GATA1 GATA2 GCNT3 GDF3 GDF6 GDPD5 GFI1B GFRA1 GGT1 GJB7 GLRA3 GNB3 GPC3 GPHA2 GPR68 GPRIN2 GPX2 GRB7 GRM2 GSTA2 GSTA5 GYPB GYPE HAND1 HAS1 HBE1 HBG2 HCN3 HELZ2 HID1 HMGA1 HOOK1 HPCAL1 HPN HSH2D HTR3A HYAL1 HYOU1 ICAM4 IGF2BP1 IGFBPL1 IL11 IL23R IL2RG INA INHBE IRF4 IRX4 IRX6 ISL1 ISM2 ISX ITGB7 ITIH3 KCNA7 KCNG3 KCNK12 KCNK3 KCNK6 KDF1 KEL KIF21B KLC2 KLF1 KLHL17 KLK1 KLK10 KLK11 KLK13 KLK8 KMT5C KRT12 KRT13 KRT14 KRT15 KRT16 KRT17 KRT23 KRT33A KRT34 KRT37 KRT5 KRT6A KRT6C KRT7 KRT79 KRT8 KRT80 KRT83 KRT86 KRTAP1-5 KRTAP4-1 KRTAP5-9 L1CAM L1TD1 LAD1 LARGE2 LCN15 LCT LDB1 LDLRAD1 LGR5 LHX1 LIM2 LIN28A LLGL2 LMF2 LPAR2 LPCAT4 LRRC59 LY6D LY6E LY6G5B LY6G6C LY6K LYPD3 LZTR1 MACO1 MAGEA10 MAGEA11 MAGEA12 MAGEA4 MAGEA8 MAGEA9 MAGEB2 MAGEC1 MAGEC2 MAP4K1 MASP2 MAT1A MATK MAZ MDGA2 MEIOB MISP MIXL1 MLANA MLPH MMP17 MNX1 MRGPRX3 MS4A3 MSMB MST1R MSX2 MUC16 MUC5B MYB MYEOV MYH2 MYH6 MYL10 MYL11 MYL4 MYL7 MYO18B MYOM3 MYPN MZT2B NALF2 NANOGP8 NAT8 NCAPH2 NDST4 NECTIN1 NECTIN4 NKAIN1 NLE1 NLRP2 NLRP7 NMRK2 NOC4L NOS3 NOTUM NOX5 NR0B2 NR1H4 NRG4 NRIP3 NRTN NTF3 NUP188 NUP210L NYAP2 OBSCN ODAM ONECUT2 OOEP OR3A2 OR51B5 ORM1 ORM2 OSGIN1 OTX2 OVOL1 OVOL2 P2RX5 PAGE1 PAGE4 PANX2 PASD1 PCSK9 PDE2A PDXP PGC PGLYRP2 PGLYRP4 PIAS4 PIP5KL1 PKLR PKMYT1 PKN3 PKP1 PKP2 PKP3 PLA2G10 PLA2G12B PLA2G3 PLK1 PMEL PNLIPRP2 POLE POTEB POU5F1 POU5F1B PRAMEF2 PRAMEF8 PRAP1 PRB2 PRDM7 PRDM9 PRG2 PRKACA PRKAR1B PROC PRODH2 PROZ PRR15L PRSS1 PRSS16 PRSS2 PRSS21 PRSS3 PRSS8 PSG4 PSG6 PSG8 PTGFR PTK6 PTPRU RAB25 RAB3A RAB3B RANGAP1 RAP1GAP2 RARG RBP4 RBP5 RCOR2 REXO1 RGS14 RHAG RHBG RHD RHEBL1 RHOF RHOV RHOXF2B RIPK4 RNF39 RORC ROS1 RPP25 RRM2 RTN4R S100A14 SACK1A SACK1B SACK1E SACK1F SACK1H SAMD11 SCN5A SEC24C SEMA6B SERINC2 SERPINA10 SERPINA11 SERPINA4 SERPINA6 SERPINA7 SERPINB2 SERPINB3 SERPINB4 SERPINB5 SERPIND1 SERPINF2 SFN SGO1 SH2D3A SH3RF2 SHISA2 SKP2 SLC12A3 SLC17A2 SLC17A9 SLC1A5 SLC1A6 SLC22A13 SLC22A9 SLC25A10 SLC27A2 SLC29A2 SLC39A5 SLC44A4 SLC45A2 SLC51A SLC5A10 SLC6A14 SLC6A15 SLC6A4 SMAD6 SMPD3 SMPDL3B SNX15 SOAT2 SOX10 SPANXD SPDEF SPINK4 SPINK5 SPIRE2 SPMAP2 SPMIP5 SPRR1B SPRR2D SPTB SPTBN2 SSBP3 SSX2 SSX3 SSX7 STAR STK35 STMN1 STXBP1 SULT2A1 SYNE4 SYNGR3 SYT10 SYT7 TAF4B TBX10 TCF15 TERT TEX36 TFAP4 TINCR TJP3 TLR9 TM4SF4 TM4SF5 TMC8 TMEM184A TMEM52 TMEM89 TMEM92 TMPRSS13 TMPRSS15 TMPRSS4 TNFRSF13B TNFRSF18 TNFSF9 TNNC1 TNNI3 TNNT1 TONSL TOP3B TP73 TPO TRIM15 TRIM29 TRPM1 TSPY2 TUBA3C TUBA3D TUBG1 TXNRD2 TYR TYRP1 UBL4A UGT2B10 UGT2B11 UGT2B28 UGT2B4 UNC93A VAMP1 VASH2 VIL1 VPREB1 VRTN VTN WNK2 WNT7B XDH XKR3 XYLB ZBTB46 ZFR2 ZG16 ZMYM3 ZNF280A ZNF296 ZNF341 ZNF367
Column: oncotarget-06-6267-s002.xlsx-140527_cd44Cutoff_txt-L1CAM-M
Caption: length with each cell surface marker mRNA was used to build a coexpression module (**Table S1**)

Genes (474): AAMP AASS ACIN1 ACP2 ACTB ACTN4 ADAM19 ADAMTS9 ADCY6 ADORA1 AEBP1 AFAP1L1 AGRN AJUBA AKAP13 AKAP8L AKT1 AKT2 ANGPT2 ANXA5 AP3B1 AP3D1 APAF1 APOBR ARAP3 ARHGEF1 ARHGEF18 ARL4C ASCC2 ATP13A1 AXIN1 BAX BICD1 BLM BOC BRAT1 BRPF1 BUD23 C19orf18 C6orf47 CAD CALR CAPN2 CASP3 CAVIN1 CCDC102A CCDC47 CCDC97 CCDC9B CCND2 CD151 CD63 CDC25B CDC42EP4 CDH2 CDH4 CDH6 CDK6 CERS5 CGNL1 CHD4 CHERP CHI3L1 CHST10 CHST14 CHST2 CLIC1 CLIP2 CMTM3 CMTR1 CNKSR3 CNOT3 COL16A1 COL4A1 COL4A2 COLGALT1 COPB2 COQ8B CPNE2 CREB5 CRELD2 CSPG4 CTDSP1 CTNNA1 CTNND1 DAG1 DAPK3 DBI DCHS1 DCPS DDAH2 DDOST DDR1 DENND2A DHODH DHX37 DHX38 DHX9 DNAAF5 DNM2 DNMT3A DOCK6 DOHH DOK1 DPP3 DPP7 DRC4 EEF1D EFEMP2 EHD2 EHMT1 EIF4A1 ELAC2 ELAVL1 ELL EML3 EMP3 EPHA2 EPN2 ERBB2 ERF EVC EVC2 EXOC7 EXT1 EXTL3 F2R FAAP100 FAM234A FAM43A FCGBP FDXR FJX1 FKBP10 FKRP FLNA FRMD8 FTSJ3 FUS GALNT2 GANAB GAR1 GAS1 GATAD2A GJC1 GLG1 GLI2 GNA11 GNB2 GNL1 GPAT4 GPC1 GRAP GSS H6PD HDAC1 HDAC7 HEG1 HES1 HNRNPA2B1 HNRNPAB HNRNPU HNRNPUL1 HOMER3 HSPA5 HSPD1 IGFBP2 IKBKB IL17RD IL1RAP ILF3 INO80 INPPL1 IPO4 IPO9 ITGA7 ITGB8 ITPA ITPRID2 JAG1 KANK2 KCTD5 KEAP1 KIF13B KIF7 KPNB1 KRI1 KXD1 LAMA5 LAMB2 LAMC1 LASP1 LDLRAD3 LEMD2 LIG1 LMAN2 LMNA LMNB2 LMO2 LONP1 LRFN3 LRP1 LRP10 LTBP3 MAML1 MAN2B1 MAP2K3 MAP4 MBD3 MCAM MCC MCL1 MCOLN1 MDK MED16 MEGF8 MEIS1 MEPCE METRN MFSD12 MID1 MIDN MLEC MMP14 MOV10 MPDU1 MRC2 MRM2 MSN MTHFD1 MYDGF MYO1E MYO9B NAP1L4 NASP NBPF15 NBPF3 NCAPG2 NCLN NCSTN NDE1 NECTIN2 NEK6 NES NFIC NFKBIB NID1 NOTCH1 NPEPL1 NRDE2 NRM ORMDL3 OSBPL6 OTUD7B P3H4 P4HB PACSIN3 PAF1 PCDHGC3 PDGFA PDIA3 PDIA4 PDIA6 PDPN PEPD PGLS PHC2 PHF19 PHYKPL PIEZO1 PIP5K1A PLAT PLCE1 PLCG1 PLEKHA4 PLEKHG2 PLIN3 PLOD3 PLXNB2 POFUT1 POMT2 POU3F2 PPM1G PPP1R14B PRKCSH PRKD2 PRPF31 PSMF1 PTBP1 PTGFRN PTK7 PTPN9 PTPRZ1 PTTG1IP PUS1 PXDC1 PYGL QTRT1 RAB13 RAB34 RABEP2 RALGDS RBCK1 RBM10 RBM19 RBM38 RCC1L RELA REPIN1 REST RETSAT RFXANK RHBDF1 RHOJ RHPN2 RIC8A RING1 RIPK1 RNF180 RNF25 RNF40 RO60 RPN2 RRBP1 RTEL1 RTL5 RUFY1 S100A16 SCAF4 SCAMP4 SCAP SDC3 SDF2L1 SDF4 SEC61A1 SELENON SEMA4C SEMA6A SERPINH1 SETDB1 SGSH SH3PXD2B SIPA1L1 SLC12A4 SLC12A9 SLC13A2 SLC25A25 SLC27A1 SLC27A3 SLC2A4RG SLC35A4 SLC35B2 SLC39A1 SLC39A7 SLC43A3 SLC44A2 SLC52A2 SLC9A8 SMAD1 SMARCA5 SMARCD2 SMG6 SMO SND1 SNRNP200 SNRNP70 SNX33 SOX2 SOX9 SPARC SPRED2 SPRY1 SPRY4 SRPX2 SRRT SSRP1 STARD3 STAT3 STK36 STK40 SUGP1 SYMPK SYNCRIP TACC3 TAGLN2 TANC1 TAOK2 TBX2 TCF3 TCHP TEAD3 TELO2 TENT5A TEP1 TGFB1I1 TGIF1 TGIF2 THG1L TIE1 TIMP1 TM9SF1 TMBIM6 TMED9 TMEM115 TMEM129 TMEM259 TMT1B TNC TNFRSF12A TNFRSF19 TNFRSF1A TNIP2 TNPO1 TOMM40 TOP1MT TPR TRIB2 TRIM28 TRIM39 TRIM47 TRIM56 TRIO TRIOBP TRIP10 TRIP11 TRIP6 TRRAP TSSC4 TTC23 TTLL4 TTYH3 TUBB6 TXLNA TYK2 U2AF1 UACA UBALD2 UGGT1 UHRF1 UNC45A UPF1 USP4 USP40 VAV2 VAV3 VGLL4 VIM WDFY2 WDR1 WDR46 WHR1 WLS WSCD1 XPC XPR1 XXYLT1 ZDHHC5 ZFAND3 ZFP36L2 ZGPAT ZHX3 ZNF146 ZNF211 ZNF217 ZNF282 ZNF512B ZNF513 ZNF598 ZNF629 ZNF696 ZRSR2 ZSCAN25 ZXDC ZYX
Column: oncotarget-06-6267-s002.xlsx-140527_cd44Cutoff_txt-NES-M
Caption: length with each cell surface marker mRNA was used to build a coexpression module (**Table S1**)

Paper: PMC4467436 (part 1 of 2)
